Paper: PMC10964094
Source: Rummagene, which extracts columns of genes from supplementary tables. Genes are given as human symbols even where the study used another organism, and not in the table's order.

Column: CN-22-1189.nxml-Table_2-Factors
Genes (10): BDNF CDNF CX3CL1 GDNF IL6 LCN2 MMP3 MMP9 SERPINE1 VEGFA
